Paper: PMC12317405
Gene lists read by software from the paper's tables and supplementary files (Rummagene). Names were converted to human gene symbols, whatever the organism studied; row order is not kept.

Column: CAS-116-2086-s001.docx-0-Gene_name
Genes (5): CACNA1I, CAMK4, GAPDH, GJA1, TNNC1
